Paper: PMC10291335
Source: Rummagene, which extracts columns of genes from supplementary tables. Genes are given as human symbols even where the study used another organism, and not in the table's order.

Column: main.pdf-0-PRMT3
Genes (17): CARM1, CXXC1, DPY30, DYDC1, EED, EHMT1, EHMT2, FBL, PRMT1, PRMT5, PRMT6, RBBP5, SETDB1, SETDB2, SUV39H1, SUV39H2, WDR5
